Paper: PMC10109489 (part 1 of 3)
Gene lists read by software from the paper's tables and supplementary files (Rummagene). Names were converted to human gene symbols, whatever the organism studied; row order is not kept.

Column: pntd.0011263.s001.xlsx-All_DEGs_p0_05-RHD_Healthy
Caption: and 2306 downregulated DEGs were obtained between RHD vs. ARF (2-fold change, p-value <0.05; **S1 File**)  DEG list.List of DEGs across all the conditions and DEGs captured in each TopNet.(XLSX)  Click here for additional data file
Genes (399): CD300H, QKI, FZR1, AEBP2, CLEC12B, TFR2, IFT80, MPZ, H3-7, PM20D1, LRRC40, SLFN12L, VEGFA, PTGS2, C5orf58, GID4, MRAS, IFI44, RNF10, KLF4, OR2T8, LTB4R2, OAS3, ZNF81, SNX13, TFDP1, SRFBP1, LRRC75A, RGPD5, TLR6, SLC6A9, ADORA2B, PCTP, UBE2H, CDC42EP1, RBM38, FKBP8, WDR5B, RNF213, RANBP10, MCOLN1, AP2A1, CXCL8, HPD, SNX29, PTAR1, RIN1, BCAM, TRIM10, RIN2, MTSS2, TUBB2A, CD300E, SLC16A6, ZNF888, KSR1, SLC22A23, TMCC2, POMZP3, GASK1B, SOAT2, CHM, TET2, TMTC2, HAGH, TSPO2, ZNF721, DOHH, PRR5-ARHGAP8, LYNX1, MYSM1, CHRFAM7A, ZER1, TBC1D22B, ANKRD50, CDC14B, BAG6, CCL2, SACK1A, STX7, FZD1, SLC22A15, AP1AR, DAGLA, RECQL, OAS1, H2AC6, VRK2, SLC25A24, CCR2, GNA12, RHCE, RAP1GAP, FAM168A, SLC2A1, H2BC18, TGFB1I1, OR2W3, PHF6, TVP23C-CDRT4, PRR14L, BRCC3, GSPT1, HDGF, ASDURF, PTPRO, SLC30A1, FAM135A, MASP2, NPRL3, XK, FBXO7, SIGLEC1, DDX60, USP18, TMEM252, SPOPL, BMP2K, BCL2L1, SPTB, GADD45A, TMEM158, PI4K2B, ANKH, ERG, QSOX2, RBM33, NDUFC2-KCTD14, CMPK2, EDEM3, SLC9A3, C10orf105, TFEC, SHPRH, ANK1, RUFY4, LRRC18, C4A, RNF11, SLC36A1, STAB1, ASRGL1, RNF169, LIPN, SLC7A5, SIAH2, MFSD2B, SLC38A5, RPS10-NUDT3, MICAL2, SLIT1, PIM1, ZNF197, ABCA1, AQP10, TRAK2, PPARG, DNAAF9, PLSCR1, TCP11L2, PLAGL1, ZNG1F, AGRN, GAS2L1, H1-0, BBS10, IFIT1B, MXI1, RIMBP3C, H2BC7, SRC, DEFA4, SELENBP1, ARG1, EPB42, CDKN2B, DYNLT5, DMXL2, MET, TANK, PLVAP, GOLGA8T, CD36, TMEM121B, IGF2BP3, UBE2O, TRIM58, FRMD4A, PEAR1, STARD4, COL19A1, TRIO, ZNF441, CIITA, MPP1, MYO1E, NID1, RAD23A, SF3B1, CRACR2A, EGR1, ZBED6, KLC3, MAFB, CPEB4, SAMD4A, WASHC4, DCK, DCAF12, FGFR1, RENBP, LOXL3, TLCD4-RWDD3, ZBTB49, ESPN, CBS, CNPPD1, WBP2, YBX3, SLC12A7, NFIX, IFIT2, RAB39A, GMPR, ADIPOR1, TPGS2, EIF2AK1, AQP1, OTUD6B, LPAR6, CLU, FURIN, C9orf72, MORN1, FCRL1, RNASE1, C17orf58, TRIM7, CARM1, MIB1, MYOF, PMAIP1, PLXNB2, TBC1D3E, SENP7, GABPA, CIP2A, TENT5C, SMCR8, IER5, TGM2, MARCO, ALAS2, CLEC7A, IFI27, TTYH2, TRIM23, ZCCHC2, PIGY, SLC4A1, FMNL2, BACH1, TMEM170B, SPDYE18, UBB, SMOX, DEFA1B, PTGER2, INCA1, BSG, KDM7A, ZNF708, CACNA1I, PAXIP1, ZSCAN30, TPSAB1, FOXO4, CA2, HEPACAM2, MYLK4, ELANE, ADAM9, F2RL1, RUMY1, LPAR1, LOXHD1, MARCHF1, TNS1, MMP8, FECH, RHAG, SAMD9, CPEB2, SPDYE4, KIAA1586, CREG1, NOTCH3, GP1BA, PLEC, NECTIN2, GOLGA8A, ACKR1, POLK, ZFP3, HIC2, H4C15, PLCXD2, CLN8, USP12, FAXDC2, OSBP2, CCDC150, RELCH, HECTD4, CDC73, H3C10, RP2, SHISA7, BPGM, DACT1, HBG2, PPFIA4, TMOD1, ZNRF2, PAQR3, KAT2B, KRT1, E2F1, ERCC6, LIG4, NHS, GPR146, ARRDC3, IPMK, LILRB1, SLC6A8, STAC3, MAFK, ZNF354B, UNKL, RBM12B, SEMA3C, FGD2, VSIG8, RNFT1, MFN2, ACVR1C, CUL4A, FAM117A, MAN2A2, GFUS, KLF3, CREBZF, MACROD2, THEM5, CA1, ODC1, KANK2, C10orf95, CCL3L3, KL, OTOF, GLRX5, HK1, HPS1, H4C8, PSMF1, KEL, KLF1, SRXN1, GOLGA6L4, RIOK3, MARCHF8, SNCA, SIGLEC15, TBC1D12, PXDC1, SIGLEC11, SESN3, BAIAP2L1, DMTN, RAB3IL1, RNF123, USP53, BCL2L2-PABPN1, C5orf24, ZBTB26, TTC7B, TMOD2, ASCC2, EXOC8, SLC25A43, MMP24, PIK3AP1, DNAJC13, PCMTD1, DCPH1, SLC1A5, AOC2

Column: pntd.0011263.s001.xlsx-All_DEGs_p0_05-Unnamed_1
Genes (1361): SLIRP, CLC, RPLP1, ARMH4, USP17L15, ZNF850, INMT, TENM4, SLC6A17, OR4F21, MIGA1, SLC36A2, DKK3, ABCA6, B3GALT1, STOX1, PUS3, SPRYD7, PHGDH, RGR, EBF1, TMEM184A, OTOP1, DACT2, CYP4V2, UNC13C, PGBD5, COLEC12, FBXO48, SAMD11, ZNF492, PNMA2, DPP6, NCOR1, BRICD5, MYT1L, CCDC81, LGI1, SPPL2C, LYSMD1, SEZ6L2, CCDC92B, YAF2, PPEF2, ZNF423, RPL5, ATP5MF, EYA1, RASSF9, SLITRK2, NDUFS3, CACNG5, SYT1, GFOD1, PKDCC, GPR171, EEF1B2, SSPN, NR2E3, SLC27A5, FZD3, ZMAT4, NOVA1, RAX, SCARA3, MYLK3, ZNF483, MCF2L2, STEAP2, PEX5L, ANKRD36, DCLRE1C, CLNK, PTCHD1, RPL15, OPRD1, SNTG1, HOMER1, MRPL21, GSTM3, ANKRD36C, RPS19, STX8, APOBEC3B, PHIP, EGFLAM, SMYD3, GPR82, UNC5D, ZNF454, CDON, SNRPB2, RPSA, ARSI, GEMIN6, KSR2, PTPRD, CCBE1, ARL10, CKB, ZNF502, RPL27, BLOC1S1, PHAX, KCND3, WDR97, UNC13A, PDZD2, LARP6, PLA2G2C, COX5B, SYT7, ANGPT2, ITIH2, CECR2, PRKN, MRPL40, GNAT1, ACTR3C, SCRG1, CXADR, RPS24, DLGAP2, FMN2, SKAP1, LEPR, RAB3B, ASCC1, ABCC8, MRPS21, CHRNG, PPIAL4C, CNDP1, RPS14, UQCC2, RPL4, DMRT3, DSCAM, SCUBE1, CACNB2, FRMD3, NPY4R, MYO6, C4orf51, ANTXR1, CERKL, IMPG2, PLA2R1, CSRNP3, ANK2, GREM1, COPS9, NRIP3, FUT2, LRRC7, RPS6KA6, EXD1, BLM, TRMT9B, KCNJ14, FAM107A, GPR158, CYP2W1, PCLO, GNB3, C17orf113, FFAR4, RPS21, FAM135B, SLC16A12, PTCHD4, BAD, ADAMTS3, PHLDA1, CDH6, ESYT3, ATRAID, RPL10, C8G, SLC28A2, CLOCK, PCDH15, TOMM6, POLE4, CPE, PIGR, RPL24, DCUN1D2, SUPT20HL2, ALDH6A1, CENPX, EPCIP, GREB1, UQCRH, PCDHGA9, PGCKA1, HECW1, MAP2, ISLR2, PXDN, IMPG1, TMOD4, UBE2QL1, NPC1L1, RPS3A, ADGRL3, UQCRQ, AKAP5, NRXN3, MUCL3, ZNF34, PAX6, KCNJ11, PROM1, DRD1, ABCB11, SPHKAP, SCNN1D, FAM174B, NFASC, MAGI2, THSD7B, PRR20B, CDH3, LPP, CLUL1, ICA1L, CHRNB2, DLGAP1, C1orf53, B9D1, ZNF771, CEACAM21, ANAPC15, LRP2, SGSM1, TYRO3, PODXL, RPS13, SCNM1, CHST9, FAM47C, FREM2, C12orf43, CELF5, SLC35F1, CABP4, ARR3, MUC12, RPL29, RPP21, HILPDA, SHC3, AKAP6, TDRD12, ABCA12, CFAP57, FOXI3, SMC1B, SLC13A1, ADRA1A, BMP7, SLC1A3, ZSCAN4, ANKRD60, HTD2, DLG2, CFAP73, GABRB3, SRGAP1, STRIT1, LSAMP, TMA7, PLEKHG4B, MINDY2, RSPO2, NEFM, ANGPTL7, WNT7B, ZMAT3, SS18L2, RAB36, NANOGP8, POTEJ, SLC16A4, TMEM17, RPL26, NCKAP5, CLSTN2, FOXK1, AMMECR1, KBTBD6, RS1, UPF2, POLR2H, HSD17B3, FBXO27, GPX3, TBC1D32, SPP1, SPATA1, ZNF432, ATAD3C, ZNF662, AK3, SGCE, OPHN1, SMIM31, ZNF554, PLAAT4, ST7L, RPL35A, AZIN2, CPT1A, CACNA1G, COL20A1, TOMM5, SKA1, PRSS36, CCDC28B, PPIA, MAGEA2, MXRA7, NPFFR1, COL27A1, TRIM45, GALNT16, GNRH1, ASNS, GPR18, MALL, FAM222A, ADGRF1, MRPL11, RPL23A, TTYH1, TFF3, SMYD1, VWA7, PTPN14, RPL22, MAP1B, DNAJC1, ZNF91, TMEM269, PSMG3, NDRG4, GPR37, MARVELD2, CCL24, MAB21L3, MUC5B, RHEBL1, NENF, MANEAL, ARFGEF3, PKP1, RHBDL3, PCDH7, FGF5, GADD45GIP1, RYR2, ANKRD36B, ZNF155, USP17L22, ZNF540, COXFA4, CPLX4, GJB1, MUC5AC, ARHGEF10, KCNMB1, CNNM1, ST18, NSUN4, HYPK, ADCY1, UNC80, OR4F3, RGS8, GALNT15, DGKB, FAABTP, CRPPA, RPS18, SLC6A4, TCF23, BRAF, CDK5RAP1, PGM2L1, SMIM17, KCNJ3, FRZB, ACP6, FUT6, SVIP, COX16, MEMO1, RIPPLY3, CRX, NME2, NCAM2, IFT22, MDP1, USH2A, SCG3, EPHA10, RTBDN, A2M, GTF2IRD2, GPLD1, TIE1, NEK10, FAM229B, NCMAP, SPNS3, POTEM, TAS2R4, TMEM116, MEGF11, MRPL36, SNRPD1, NRL, HSD17B1, CREG2, MACC1, CHST6, EFCAB8, RANBP3L, ZAR1, CFAP263, ZNF426, CFAP300, MUC16, QTMAN, ATP5MC1, METRN, CHST5, CHRM3, VSX2, PILRB, CRYBB3, LIN7B, ATP5PO, TRDN, MS4A10, PLEKHH1, ARMC9, FSIP1, RPS8, ITIH5, REEP2, BHMT2, ATP5ME, COX7C, SAA2, FSTL5, EEF1G, COX15, MUC19, GPM6A, DPYSL5, USP17L7, PFN2, ART3, TMEM238, RPL7, ATP2B2, FBXO33, UQCR11, NUPR1, TLR3, FXYD2, PLEKHA5, GPC6, LIFR, OPRK1, COX7A2, DNAJC5B, SRRM4, RPS7, COX6B2, GAD1, FBXL22, CEP112, RDH11, TRAPPC2B, MRPS33, CACNA1C, ZFP42, TTF1, RPL23, ABL2, RPL9, ANKEF1, NWD1, PERM1, PFDN5, TMEM132A, IAH1, NRXN1, RUNDC3B, CHRDL1, PLPP4, EPHA6, PCDHA10, C3orf70, PIH1D2, KIAA1549, COBL, TXK, NTNG1, POLR1F, KIF6, ONECUT2, NDUFB2, NAT14, RLBP1, BCDIN3D, DSC3, RNFT2, MAPK4, DBF4B, SYP, PJVK, KLRC3, ESRP2, KCNJ6, DNAH7, ASXL3, RETREG1, ABCG4, TMEM236, BCL7C, UGT2B4, VTN, MRPL14, ACER3, CCL5, CFAP68, KCNH5, SERPINA10, SLC30A4, SPATA31A6, SERPINA3, NDUFAF4, ONECUT3, LIMCH1, SLC25A48, B3GALT5, TOMM7, C12orf57, NANOS3, PHYHD1, PNO1, CCDC122, PCDHB1, UBE3A, SAMD7, RWDD1, FBXL2, KLHL32, ZSCAN22, EML1, NDUFAF8, NDUFB11, SETD6, VSX1, IGSF11, DIRAS2, FNDC9, MUC3A, FAM186A, ZKSCAN3, SNAP25, LIME1, CDH12, PAPPA, MFAP5, ZSCAN10, CASKIN1, SSTR2, TRPM1, MOG, MYH14, ENAH, PRKG2, FKBP14, PLPPR4, MYT1, ZNF534, RIMKLA, AS3MT, NDNF, MEF2B, CXCL14, HSPA12A, DNAH5, TAGLN3, CSMD2, KLRF1, IFNLR1, LSM7, PYGO1, DPY19L2, OPN1LW, HHIPL1, LRRN3, IHH, NPAS3, SLC44A4, LSM5, KCNV2, SRPX2, POU2F3, KIF1A, RD3, XRRA1, PROX1, MRPL46, ATP8A2, RPS27A, ACBD7, FABP3, TJP1, CD300LG, RPL18, GRIN1, ZNF525, DST, RBM41, KIAA1549L, KIN, UCHL1, PRICKLE2, SLC26A4, ALPK2, REG4, RPA3, ALKBH7, C1QTNF2, RHO, POU5F1, EPB41L1, TANC1, UFC1, ZFHX4, C7, COX4I1, PLEKHA7, FIGN, AMPH, HCN1, MZT2B, TLL2, APOE, GUCA1A, CP, PLCE1, RBM26, ABCA4, BGLAP, SPEM3, TMEM256, KCNH6, LRRN4CL, CTRC, ACER1, SYT4, XCL2, SYNPO2L, DSCAML1, EDIL3, GPR179, MYO9A, NOSIP, ANKS1B, NEUROD2, TSTD1, VPS50, PCDHB2, CBY1, POU5F2, LAMB4, SALL3, SLC6A11, EIF3CL, GGTLC2, ACOT12, TNFSF15, CLEC4F, BBLN, TEDDM1, MPP4, P2RX2, DRAXIN, SLC9A4, GZMA, CHST1, SIX4, AGT, CEL, RPS16, KCNK3, COX7B, EMP2, ZNF286A, CNTN4, TMEM200B, SNAP91, HDDC2, TMEM132B, POPDC1, ATRNL1, LSM3, SPP2, BSN, CCDC7, SLC16A10, IGFN1, SHROOM3, COX14, RPLP0, RPL35, PAK3, RAB19, ABCB5, SV2B, VSIG10, MCAM, CHCHD1, ZNF660, USH1C, NUTM1, FRRS1L, AGAP1, A1BG, NUCB2, ZNF793, SRR, TNNI2, TMEM160, CAPN9, PRKAR2A, CACNA1S, LMX1B, TEX264, TRIML2, TNRC6C, RNF207, EEF1D, MTCL1, LMOD3, MAP1LC3C, KCNC2, UCN, TXN2, CDH18, TLCD2, MOCOS, ERC2, PRR23C, FRRS1, VAT1L, PDE10A, ROMO1, PLA2G4E, SATB2, PDE6B, HAGHL, GUCA1B, EXPH5, RPS29, ANXA2R, ASMT, ATP5PF, SULF1, AMER2, ZNF665, FAM227A, PLCB4, ZBTB20, PURA, KCNB2, DPM3, WDR31, CCDC167, CPNE7, SLC60A2, LRRC23, GOLGA6L6, KIAA1755, ATP5MK, TMEM239, IAPP, TNR, GMFG, STRIP2, PTPRU, FBLIM1, CSMD3, SCAI, SMAD9, C4orf54, GLP2R, RPS15, CADPS, FAT3, VGLL3, GPR21, RPL17, SNRPD2, PARD6G, ATP6V1C2, PIWIL2, ZNF527, RPL19, METTL26, RPS15A, ERVV-1, ASB11, MTERF2, NYX, SPTBN2, TBX2, CGB2, RPS27, DSG3, DCDC1, PCDH11X, FOXP1, WNK3, LONRF2, RHPN1, ASTN1, RNASE3, MSI1, PCDH8, MMD2, NOP10, PREX2, JPH2, TMEM191B, ITGA10, NIT2, TLX2, OTX2, DPYSL3, PDC, GABRA4, LIPG, SPTBN5, DAB1, NOX4, RFTN2, SMIM1, RXFP1, FAXC, PCDHGA4, SEMA3F, RPS11, ZNF556, ZNF582, FILIP1, TP53AIP1, THSD7A, AHNAK2, GLI2, FUT1, PDE6A, ZNF461, DIPK2B, RNASE2, RGS9BP, LYPD4, FAM124A, CYB5R2, ROM1, HIF3A, EFCAB11, DMAC1, ZDHHC21, RP9, TDRD10, AICDA, KCNA7, KLRC2, LRTM3, PTRH2, HMGA2, RPL12, IGSF9, NAA38, SLC24A2, NUBPL, HYKK, FLRT2, RPL36, ADGRV1, STOX2, EPHA5, PPARGC1A, NETO2, WNT3, ADH1B, CMTM2, ADAMTS9, DYNC2H1, HNF1A, RPL27A, SLC6A1, NRG3, ZFAND2A, OPRM1, PDE6G, PCDHGC4, GAS2L2, LRRC74B, RPL13A, CEP41, CATSPERQ, NDUFA2, KRTAP10-9, MTLN, CDHR1, RORB, ZBTB8A, GABRG3, TMEM81, TPH1, HCAR1, MCHR2, NFIA, PCDH11Y, MAS1, GDA, CCDC142, EXOC3L2, SLC29A4, CRYGS, AGMAT, SLC19A3, CFAP97D1, ZNF32, NAALADL1, NOCT, RPL6, PRELID2, TENM2, SELENOW, GRIN2A, B3GALT9, HES2, UQCC3, SPATS1, FBXL7, PRRG3, SLC5A5, PCDH18, LIPH, KCNJ12, B4GALNT1, PDE11A, GRIK2, CHI3L2, RPL18A, PSMA2, HAPLN4, MICOS13, C19orf53, TUBD1, ITGAD, RPS10, KCNB1, UPK1B, RAB41, RPS23, TMIGD2, DDT, NES, C1orf210, SLC35G5, KLB, EMC6, KLRB1, LRRC4B, GRTP1, FAU, OCLN, DGKI, RUNX1T1, LHFPL4, ZDHHC22, SSR2, AFMID, RPL13, DAND5, SLC7A14, GRIA2, GRK1, AQP4, DPH5, TF, DENND2A, RAX2, FHOD3, C19orf33, ADGRL2, SLC4A8, VSTM2A, PPFIA2, PDE4C, FZD4, MED31, NDUFA1, CWF19L2, SLC22A9, BCAR1, LRRC49, ITGAE, MAB21L1, CC2D2A, PHEX, NKD2, ZNF462, PTPRT, DSEL, YJEFN3, RPL39, FER1L5, LIX1, SLC14A2, CNGA1, DNASE1L2, SPAG1, NME3, C1orf56, SNRPG, ZNF165, RARB, ANKRD40CL, NPAS1, OR51E2, NHLH2, NRTN, BCL2L15, FOXH1, SLC17A7, EPHA7, TLCD3B, LMNTD1, TRPC3, WDPCP, PIWIL3, UXT, RBPJ, SORCS1, PRR23A, FRAS1, PTPRCAP, TENM3, RAPGEF4, TMEM141, PAFAH2, OLAH, RPS27L, RPA4, DUX4, LYRM7, RDH5, JCAD, HIKESHI, SYCE1L, STXBP4, ZCRB1, THY1, CCDC85B, MRPL47, ZNF791, SAG, RBFOX2, RBP3, CCDC57, MRPL22, PTPRB, PAXX, PRND, GRIK1, PPP1R9A, RP1, ARL6IP4, ATP1B4, GNG4, LRRC58, ADAM33, MEX3A, H2BK1, PCSK2, LYG2, PCDHB9, SLC15A1, SLC12A5, CEP126, NT5C3B, COMMD6, PPIL6, MPDZ, GJD2, F11, C19orf67, KCNE4, RPS9, MIPOL1, GGT6, ZDHHC15, GPRC5A, CPO, SEMA3E, HOGA1, ULBP3, FGF1, NDUFB7, NYAP2, MYOM3, ODAD2, MDGA2, GRIA4, NLRP10, MGAT4C, CMC1, DDC, APCDD1, CCNB1IP1, RPL32, GRM3, ZNF446, WIF1, NDUFS5, RCVRN, ZFP82, GCHFR, SEMA6D, SRRM3, CADM3, RPL31, KCTD16, TMIE, CD34, INA, REELD1, RAB33A, GRID2, SYNC, ERP27, CNOT2, RPS6, SVOP, ADAM20, TMEM208, MIA, ZBTB8B, LRRC28, SLC3A1, DCDC2B, NEK5, HINT1, RPL21, RPL36A, ZNF385D, PPIAL4H, SH3GL2, CCDC40, SELENOM, PLAAT3, CXXC4, LCTL, CNGB1, AIPL1, FAIM2, OR2F1, RASAL2, SULT1E1, GARIN4, ATCAY, PRTG, CFAP65, RPL11, AMN, PCDHA9, ZGLP1, L1TD1, GUCY2F, ATP5MJ, GRM6, NME1, GPR155, DNER, MAP3K9, DZIP1, ZYG11A, NANOG, METTL5, WNT9B, STON2, GDPD1, METTL21C, PEG3, TNNI3, TTC39C, MOCS1, AASS, VSTM4, ANO2, NXN, ST6GALNAC3, CENATAC, RPS5, DNAI7, EPHA3, EYS, KBTBD12, SLC26A5, COX6C, SENP8, MRPL48, CXorf49B, GZMH, FGF14, GPR19, JPH3, SORBS2, RPS17, PHF14, RPL41, NBEAL1, SLC39A5, ADK, CNBD2, MAGI1, GABRA1, JAM2, CNKSR3, GRM1, MAPT, ZNF713, PDP2, SHH, SLC13A5, MAGEA10, MRPS15, FRMPD1, NPIPA8, EEF1AKMT3, ESRRB, FAM110D, SETBP1, SLC35G2, STAR, F3, TMEM223, ZNF688, NEUROD1, SUSD4, XIAP, CUZD1, SLC1A2, DNAH2, CAMK2B, NYNRIN, PRXL2C, IL36A, TINCR, OPCML, RPL34, MREG, CD52, MRO, SLC30A2, GCNT3, IMMP2L, BCS1L, PTGIS, RHOXF2, RASSF8, LRAT, ITIH6, ACSF2, ELMOD1, UBAP1L, ESRRG, HHIP, NCAN, MRPL51, TRPM8, RPL37, CYP2B6, RBMX2, CCDC30, CKMT1B, TULP1, PPM1E, XKR4, RAMP1, DENND5B, GFAP, KLRK1, ANKRD62, ZAN, MORN3, ZNF732, RPS25, P4HA2, NXPH3, RIMS2, RBIS, SLC7A2, PPP2R5E, COL4A2, IL17RD, LRP4, IGSF3, TTBK1, RPL3, INSYN1, KIF18B, LRRC69, PSPH, RPL30, MFN1, SSR4, POC1B-GALNT4, MIOX, GAS2L3, HAX1, CRHR2, ROR2, RPS20, MCRIP2, NAPSA, NUGGC, EPGN, SLC7A11, HSPA4L, EXOSC1, CDH7, NUP214, BRD10, COL22A1, CEACAM5, DAD1, BRIP1, FAM234B, FRMPD2, IGSF10, PRPH2, DPY30, LHB, ARHGEF26, MPL, CLRN1, CD3D

Column: pntd.0011263.s001.xlsx-All_DEGs_p0_05-CHD_Healthy
Genes (137): RTP4, PPFIA4, MASP2, STARD4, SOAT2, CACNA1I, TVP23C-CDRT4, TTC21A, AGBL2, SIGLEC1, PPP1R3E, BEGAIN, USP18, ZBP1, SEC16B, OAS3, CCND1, PTPRO, MYSM1, LTB4R2, ADAT2, MARCO, KLRC4, BBS10, KLRC4-KLRK1, SLC9A3, FOXJ1, CDH24, MOV10, SIRAL2, TGFB3, CLBA1, MORN1, IGF2BP3, RIN1, SYCE2, ZFP3, CLN8, CIMAP1B, IFI44, XAF1, SPDYE16, CCDC150, FGD2, SIDT2, ALDH8A1, LTO1, AEBP1, SFRP5, KIR2DL1, CMPK2, SLC5A10, RPS10-NUDT3, C5orf58, TEX52, AKAP3, HLA-G, ZNF197, BAIAP2L1, PIGY, STX1B, PPM1J, PLEC, DACT1, C4A, QSOX2, ELFN2, ZBTB49, RAB39A, TREX2, LRRC18, SFN, GSTA4, LYNX1, C10orf105, AGRN, KLHDC7B, TEKTIP1, MYO15B, TMTC4, FCRL1, CCL2, CALML6, PLSCR1, GPR20, FOXO6, TCL1A, DYNLT4, NPRL3, ZCCHC2, RENBP, CD300H, MDK, FPGT-TNNI3K, SMTNL1, CLEC4C, MAMSTR, VMAC, SLC12A7, TTC24, SPDYE4, CD300E, RUFY4, LY6E, TMTC2, GPR15, LARGE2, RNF213, CD300LD, PM20D1, CASP5, ZSCAN30, EIF3C, KIAA1586, IFT80, ZNF135, TTYH2, PLCXD2, ZNF575, GAS6, CAPN13, ODAD1, SEMA4G, C2CD4D, HHLA2, ZDHHC19, TFAP2E, BCL2L2-PABPN1, RGPD5, OAS1, MTSS2, IFI27, H2BC18, NECTIN2, DNAAF9, HIC2, C13orf46

Column: pntd.0011263.s001.xlsx-All_DEGs_p0_05-Unnamed_3
Genes (957): FGF14, RDH12, SPATA31A6, PCLO, NIT2, ALPK2, ATRNL1, CSPP1, RPL36A-HNRNPH2, SLC3A1, FRMD3, MYO9A, DNAJB5, KITLG, SEMA3F, CCDC92B, CTNND2, TBX2, SLC34A2, RDH11, RBX1, CYP19A1, SPATA31A1, ART3, DPYSL3, CDH7, FRMPD2, CNGA1, RNF150, ZNF793, EPHA5, CRB1, PDE3A, PPEF2, NR2E3, NEMF, FAM47C, SPATA31C1, NHSL1, RTBDN, CDHR1, PHIP, GRIN1, OPN1LW, LIPH, PIGR, EML1, ADGRL3, PRPH2, RUNX1T1, PNMA2, GAS2L2, CHCHD1, NDUFA6, CEP57L1, GLP2R, RPS8, UQCRB, ODAD2, TMEM200B, NDUFS5, ROBO2, TENM2, SNTG1, KRT14, ABCA6, TIE1, AIPL1, CD3D, SYT4, DPH5, LPA, GJA4, AKAP6, NPC1L1, PREX2, AGT, SPP1, MAB21L2, TUSC3, ARID4A, GNG11, UQCRQ, ATP5ME, MUC19, TMC1, FAM135B, IRS4, COL6A5, AHI1, TXNDC17, FAT4, HHIP, RHO, PHF14, CRYGS, ABCA13, KIF6, PTCHD4, FRAS1, GABBR2, CCL24, OTX2, USP17L22, UNC80, EBF1, FAIM2, CFAP91, NXN, SPACA9, DYDC1, TMEM81, ROMO1, MCHR2, CHST5, RGR, COBL, SVIP, CDH6, PKDCC, CECR2, CFI, SEC14L6, DNAI7, KCNA4, ESRRB, NUCB2, PRICKLE2, RLBP1, NUPR1, NXPH3, KSR2, NEXN, RHOXF2, IMPG2, ZBTB8B, RBIS, EDIL3, SLC6A1, FRRS1, MUC2, CPO, H4C2, PRELID2, EGFLAM, MYH6, OIT3, TRMT9B, CYP8B1, RANBP3L, UQCR10, CMTM2, ABCB11, MEGF11, GPR158, CABP5, MIA, P4HA2, AOC1, RPS29, SYP, PET100, C6orf52, HTRA1, RP1L1, DMAC1, SLC1A3, SPATA9, PRKAR2A, EXPH5, RPL22L1, USH2A, RPS10, ARHGAP6, POU5F2, ADAMTS18, DPY19L2, KCNE4, MAGEA10, PCDHGA2, GMFG, CD300LG, SLC1A2, LGI1, GPC6, PCDHB11, CERKL, ZBTB20, RAPGEF4, FMN2, STON2, BOLA2B, SLC12A5, CLCNKA, ABCA8, PRR23A, TLN2, SLC36A2, SLC6A5, LARP7, ATP5PO, INA, DNAH8, ANKS1B, COX6C, BMPR1A, NDRG4, SPTBN2, RPL13, GPC5, TRIM45, SVOP, MYH14, HMGA2, SLC6A11, VAT1L, DDC, RYR3, SPATS1, SAMD11, DMRT3, DENND2A, MYLK, SRRM4, PCDHB9, ME1, TMA7, GRIK1, ONECUT3, RD3, SATB2, HDDC2, CACNA1G, FSHR, NEK5, WNT9B, GARIN4, LCORL, SAMD7, VSX1, SCUBE1, CLUL1, RPL31, ASXL3, RPS6, RBP3, FBN3, PCDHB2, ADCY6, ZMAT4, ANK2, RBM26, STX8, CSMD1, POLR1F, TCHH, OPRK1, CXorf49B, FUT6, SLC16A4, TMEM236, DNAH5, NRXN3, ERVV-1, CCDC122, LYG2, PARD3, GRIA1, SH3GL2, MUC5B, MAPK8IP2, GUCA1A, AHNAK2, PPP3CA, CAV2, GRIA4, ANO2, SIX1, CCL22, CFAP300, LRIT2, LONRF2, DNAH14, MGARP, SLC24A2, SALL3, VWA3B, OTOG, HYDIN, ATP8A2, ZNF556, TNNC2, AGBL1, WIF1, FREM2, SLC22A9, KCNB2, SPZ1, PCDHB8, MRPS21, PFDN5, JPH3, SPAG1, PDE6A, PSD3, GCM2, RPL12, RPL41, LPP, RPS27L, GRIA2, GAREM1, CWF19L2, SAA2, GRB14, NAA38, PCDHGA8, PPP2R5E, MUC12, CHST8, PROM1, LAMB4, EEF1AKMT3, THRB, RPL10, RASSF9, EXOC3L2, TUBB8B, KRT6B, SEMA3E, ADGRG4, GRM7, NYX, RORB, IFT20, GPR171, TRPM3, PLEKHA7, HRNR, FAM222A, RPL32, ABCA4, FOXP1, CACNA1B, NUBPL, B4GALNT1, FOXH1, TOMM5, KCNV2, DYNC2H1, SLC15A1, KCNJ6, RPS23, COL4A6, SETD6, CLDN14, ATP2B2, COMMD6, NOX4, CNGA2, ATP1B2, TMEM132A, EFCAB6, PRKAG3, RPA3, C19orf33, PTPN21, MYOC, GZMA, LRP2, PPP2R2C, SLC7A2, DST, PHYHIPL, CNTN1, PIGX, GNAZ, PSMA2, CHRNA3, ARHGEF10, MATN2, SPATA31A3, DUX4, MAP1LC3C, MAB21L1, VWA7, KBTBD12, CPLX4, CFAP43, USP2, FSTL5, LCTL, GPR21, SNAP25, FLG, CNBD2, CMC1, AQP4, CCBE1, PPM1E, PRKG1, DSG1, NMNAT2, ARR3, ZNF423, CRX, RPS27A, MYH7, PCDH7, BRD10, POU2F3, RPL17, MYH2, RAX, GLRA2, MPP4, FFAR4, STAR, CRYBB2, GSTT2B, XIRP2, CRABP1, RPS14, USH1C, PODXL, ZFHX2, PCARE, DCDC1, VSX2, SH3BGRL2, MAP1B, RPL39, HAUS1, RWDD1, GAD2, STXBP4, ANKRD40CL, TMEM40, LRRTM4, PDC, TRPM8, OR7E24, TDRD6, DSC3, SALL1, OPN1MW, PLCD4, PRDM9, PHAX, LYSMD1, RPL26L1, EXD1, RAX2, CDH12, BTNL2, B9D1, CPE, ILDR2, TNNI3, PYGO1, PRDM6, KCNQ2, RGS11, CPT1C, KCNJ11, VSTM4, GRIN2A, TIMM8B, LRP4, PUS3, KIN, ITIH5, RPS27, SYT1, GNAT1, LIFR, ZNF462, GPX3, DLGAP2, ADGRL2, MRPL22, BCHE, TNFSF15, RPLP0, MTCL1, MYH13, MXRA5, TTF1, OR4F3, UPF2, RPL26, ATCAY, MAGEL2, GGTLC2, FAM110D, ATP5MJ, DSCAML1, LSM5, DNAH9, TENM3, PCDHA9, ZDHHC21, FLNC, SLC6A4, NRG4, RPL36A, CFTR, SV2B, SLIT2, HILPDA, GRM1, KCNJ12, RNASE3, SLC35F1, ZFHX4, TRPM1, RPL35, SAG, SETBP1, UNC5D, EEF1D, PSPH, RYR2, SNRPG, ZNF91, COLEC12, SNRPE, DPYSL5, NDUFA1, MRO, RPS15A, ADCY1, QTMAN, THSD7B, CHRNG, FAU, CDH16, SGSM1, SLC13A5, DLG2, TMEM256, RPS25, ZNF286A, SPOCK1, TRPC3, FUT3, TAF1L, DLC1, POTEJ, MAB21L3, POTEE, IMPG1, MAP6, CFAP57, NDUFB7, UNC13C, INMT, SLIRP, DRD1, TUBA3C, AK3, KIF5A, ABCA12, RIMS2, PCDHB5, ABHD17C, SHROOM3, CP, TCF23, PCDHB12, RPS3A, PDZD2, SNRPD1, RCVRN, RASAL2, RPS24, KDR, VCX3A, TRIML2, CFAP46, HSD17B6, ITIH6, GABRB3, PRR20B, CDH2, HTR2A, SLITRK2, HMCN1, RPL22, KIAA1755, GRM6, AGAP1, BLM, WASF3, SYN1, PCDHGB7, SORBS1, RPL23, LINGO1, NRL, DNAJC6, KIF1A, LRRC75B, ROM1, CCDC40, HAPLN4, PCSK9, RAB41, NUTM1, KDSR, TRIM33, CNTN4, C12orf57, MUC4, MREG, KLRB1, PDE5A, ADGRV1, SARNP, DOC2B, UGT1A9, SLC17A7, CRHR2, RBFOX2, GABRG3, GABRA1, GNRH1, LAMA1, PCDH15, ARMC9, TP53AIP1, PTPN14, IGSF3, GNB3, COL16A1, PCSK2, RPL34, RPL9, AASS, ANKRD36C, A2ML1, ZSCAN10, ADAMTSL1, THBS1, FRMD7, ANKRD60, SERPINA3, FAM217B, CADPS, PLA2G2C, PLOD2, DEMA1, SSPN, RPL35A, SNRPD2, CCDC198, MPDZ, CXXC4, EYS, SORCS1, RETREG1, ANKRD36B, ESF1, RPS20, PROKR2, TBC1D32, CD52, MIOX, ADAM20, XDH, NOP10, RP1, LCT, RSPO2, SORBS2, SRPX2, NDUFA2, LHB, RPL11, AQP7, TOMM7, SCN2A, GPR19, GLI3, FAM124A, JCAD, CAMK2B, EPB41L1, SPPL2C, UNC13A, MS4A10, RPS21, MC4R, CAVIN2, NEFM, DYNC1I1, RELN, TULP1, CADM3, RPL27A, LSM3, ZCRB1, SGCE, KLRC2, SCN5A, GALNT16, ONECUT2, RBP7, SMAD9, AMMECR1, DES, SEM1, NCOR1, CPT1A, COPS9, RP9, ZNF536, SEPTIN3, ULBP3, CLOCK, NUP214, FAM81B, PDZRN3, TYRP1, NBEAL1, IFT22, MZT2B, NLGN1, COX7C, MYH8, RNASE6, PIH1D2, ECEL1, TDRP, WDR87, SSTR2, RPL27, CTDSPL, ESRP2, GLI2, ZSCAN23, NPIPA8, POTEM, TENM4, MRPL47, PRTG, RPSA, NYNRIN, SPEM3, EDNRB, PARD6G, MACC1, PTPRD, CHN1, STOX2, GFAP, RPL7, MYT1L, KCNH5, RPS5, UBE3A, DNAH7, PDE6H, CEP112, LRRC7, KCNB1, MAOB, FBXO33, ATP5PF, ST18, LHFPL4, MTTP, A2M, RPL24, ROBO1, ASB11, HSPA12A, LAMA4, PAPPA2, NKX6-2, DNM3, PCDH19, RPS17, LEPR, BNC1, POU5F1, HCN1, MRPL48, CTTN, COXFA4, GRK1, ATP5MK, SNCG, RPL37, USP17L15, TANC1, GUCY2F, DNM1, EEF1B2, RNASE4, SYNC, CCDC80, MEF2B, CCDC30, ADRA2A, AMER2, TYRO3, TF, CNGB1, ESYT3, CHST6, OCLN, DMBT1, MRPS33, APOE, PKP1, YAF2, NGFR, ITGAE, UBE2QL1, UQCC5, C7, GJA8, NEXMIF, MID1, PDE10A, TUBB8, MYBPC1, SLC35G5, KIAA1549, ADAMTS9, ZNF385B, SPRYD7, GEMIN6, FAM229B, COX16, AKAP7, STRA6, CFAP68, FRMPD4, GRID2, SYCE1L, MEMO1, CHRDL1, CBY2, PPFIA2, PIN4, PGM2L1, MAP2, TXN, ACAN, TJP1, FAT2, SNAP91, SCN10A, PPIG, PDE4C, HINT1, RS1, ACBD7, MRPL51, ASTN1, PTRH2, C8G, CFAP263, TRAPPC2B, SRRM3, COX14, CCDC167, TMEM17, LRRFIP1, ZNF534, VLDLR, ROS1, CLC, CLSTN2, STRIT1, FAT1, OR1B1, RPL21, PPP1R9A, SCN1A, CDC14C, TACC2, GPR179, IGSF1, GPR37, HOMER1, RGS9BP, MIPOL1, KMT2E, NFASC, FZD3, GPR82, KCNAB1, CCDC148, MATN4, CDH15, RPS18, IHH, TOMM6, THSD7A, MINDY2, INSYN1, SSR4, DZIP1, RPS7, PPIA, TNR, MYLK3, ANKRD36, SUPT20HL2, PDE6G, EFCAB11, RUNDC3B, NDUFB3, VTN, SPATA31D1, DNAH11, NENF, SIX4, DNER, PRKAA2, ZNF426, CHSY3, FRMPD1, WBP4, CNKSR3, HECW1, PURA, CTNNA2, GPR101, NLGN4X, KIF18B, TMTC1, NPY4R, UQCRH, PPBP, ADAMTS2, CNNM1, TLCD5, ESRRG, COX7B, PLPPR3, ERC2, FAM174B, DACT2, CRK, DNAH2, NEUROD1, APOB, PTPN13, RPL6, C6, DGKI, CYP11A1, ATP1B4
